Source: Rummagene, which extracts columns of genes from supplementary tables. Genes are given as human symbols even where the study used another organism, and not in the table's order.

Genes (6): ARID5B, BIRC3, IL20RA, MYC, SERINC2, VEGFA
Column: fimmu-13-849451.nxml--Regulated_gene

Paper: PMC9063412
